Paper: PMC13552211
Gene lists read by software from the paper's tables and supplementary files (Rummagene). Names were converted to human gene symbols, whatever the organism studied; row order is not kept.

Column: v1.xml-Table_2-Factor
Genes (12): CDC5L CLK1 HNRNPU IK PHF5A PRPF40A PUF60 SRSF3 SYF2 TXNL4A USP39 ZNF830

Column: v1.xml-Table_2-ID_Ensembl
Genes (13): CDC40 CDC5L CLK1 HNRNPU IK PHF5A PRPF40A PUF60 SRSF3 SYF2 TXNL4A USP39 ZNF830
